Paper: PMC12748814
Gene lists read by software from the paper's tables and supplementary files (Rummagene). Names were converted to human gene symbols, whatever the organism studied; row order is not kept.

Column: 41598_2025_Article_29813.nxml-Table_2-Genes; 41598_2025_Article_29813.nxml-Table_3-Unnamed_0
Genes (5): DNMT1 DNMT3A DNMT3B MBD2 MBD4
